Source: Rummagene, which extracts columns of genes from supplementary tables. Genes are given as human symbols even where the study used another organism, and not in the table's order.

Genes (164): KIF26B, UNC5D, RIMS2, AUTS2, DLGAP1, DRC9, SETD5, LDHB, ATP5MG, TTC17, HMGA1, BICD1, H4C3, BIRC6, SNRPD2, BOD1L1, KAZN, COX7A2, USP34, TTN, CCAR1, UBA52, BPTF, CAND2, GOLGA4, CECR2, EXOC6B, POGZ, PARD3, FHIT, TENM3, PSMA4, PAN3, PLEKHA5, FAU, SNX32, TUT4, PTPRG, ANK2, H3-3B, MACF1, LRRTM4, ADGRL3, CCDC88A, BDP1, PFN1, DST, DNAH14, GNG5, VCAN, KRT18, HINT1, COL4A5, GSTP1, MAGI1, WWOX, LARGE1, RABGAP1L, PTMA, CLASP2, ATP5PF, HSBP1, NKIRAS1, JMJD1C, SEM1, COX7C, ATRX, PHIP, GPC6, EIF4G3, DYNLL1, UQCR10, KHDRBS2, ID3, PCDH7, MTHFD1L, KCNQ1, BTF3, EIF1, CHD9, TPR, CALM2, STMN1, GRID2, ZMYM2, ASH1L, LUC7L3, SRP14, PNISR, ZNF638, TBC1D5, HSPB1, ACTG1, TMSB10, MYL6, SLIRP, PTPN13, DLG1, SNRPE, CENPF, CCDC14, TRABD2A, ATP5PO, PEBP1, SMYD3, CUX1, FNBP4, MYL12A, FTL, AKAP9, SCMH1, YWHAE, RERE, BEX3, NKTR, COX6C, CCSER1, COXFA4, TCERG1, SKP1, ATP5MC3, PATJ, OAZ1, H2AZ1, ATG10, COX6B1, MDK, PRRC2C, TMSB4X, CRLF1, FBN2, SERF2, KTN1, RBM6, KCNT2, ROBO2, DLG2, COX4I1, UQCRH, CFL1, MDN1, NDUFS5, NACA, CRABP2, CALM1, PTBP2, RASAL2, RACK1, MAML3, RYR2, RBM25, SLC25A5, CENPE, PSMA7, TXN, EXT1, RAN, PNN, TPT1, ELOB, TCF12, LRBA, HSPE1, ATP6V1G1
Column: DataSheet7.CSV--gene
Caption: Click here for additional data file

Genes (544): SVIL, CREG1, MYL7, TERF1, CRIP2, VCAN, CYB5A, CTSC, BMP5, MAGED2, HACD1, PHACTR2, HSPD1, APOA2, SLC22A3, CSRP3, EEF1E1, SMPX, AMBP, FERMT2, CNMD, CAP2, PXDN, CCDC141, CXCL1, FDFT1, MPC2, RPS16, RPL18, CRABP2, MACROH2A2, TUBB2B, C13orf42, CALD1, CENPW, SPP1, S100A16, FSCN1, UNC5D, S100A14, MYCT1, TRIOBP, CD34, ANXA3, ACTA1, NUCLEOLIN, RPS27, HSPB1, DUT, DNAJC15, MAPK10, TNNC1, CKS2, OCIAD2, CFAP91, TPM1, DGKI, ADGRL3, CADM2, SHISA2, PTMS, VSNL1, SNX24, RGS5, SERPINA1, IFI16, H4C3, PABIR3, KCNQ5, OXR1, EGFL7, TSC22D1, PSMA4, SLC25A4, EEF1A1, LIFR, HAS2, SYTL5, NICOL1, HMGB1, CGNL1, GLRX, PMAIP1, LMO2, SAMSN1, PECAM1, NEBL, RPL23A, PTGR1, LRIG3, SERPINB9, TMEM98, TUBB2A, SAT1, ANKRD1, LEFTY2, GATA4, CYP11A1, RYR2, MT-ND4L, RALB, PKP2, LARP7, COXFA4, HMGN2, GYPB, COL3A1, DLK1, HHEX, LHX1, ID1, MYL4, CAVIN1, WSB1, RBFOX2, PLXNA2, COL4A6, RAD21, RPL14, SLIRP, COL4A1, TMSB4X, POLR3G, GPC6, TM4SF4, NME1, FOXP1, CNTNAP2, PAICS, RRBP1, GLUL, ADGRL4, VIM, PCDH19, PDLIM3, EGFLAM, RPS12, HSPB7, HNRNPA1, CALM1, VTN, DDX21, UTRN, CCKBR, APOA1, RPS5, TLN2, ASS1, NOP10, CAMK2D, MYL9, CRYAB, FLRT3, ACTC1, LRAT, PIP4P2, RTL8C, NCKAP5, DUSP6, KHDRBS2, RIPPLY3, MYL3, SGK1, S100A13, CNN1, UNC45B, KIF26B, SERPINA5, KCTD12, CYP26A1, DNMT3B, RPLP0, SLC2A3, FGF17, RPL22L1, NPY, COL13A1, PCDH7, FLRT2, ACTN2, CLIC1, COL19A1, TM4SF18, FGB, RPS25, CRIPTO, IQGAP2, COL6A1, BMP4, CRHBP, FGD6, MSN, PCDH11X, PRSS2, H2AZ1, ITM2B, JPT1, COL2A1, CSRP2, PBX1, KIAA1217, VAMP5, RPS3, F2R, BMPER, OXTR, ESAM, FOXA2, GYPE, CACHD1, RNF44, BMPR2, RPS18, PRKD1, TXNIP, ACSS3, TNFRSF11B, UCHL1, EDN1, RPL22, KRT8, PABPC1, LAMA1, RBMX, RAB3B, FBN2, GAL, HAND1, RAMP2, LY6E, ENO3, CREB5, LDB2, ITIH2, MYOF, GATA3, ZNF83, MYH7, C1orf54, CXXC5, RAN, MACROD2, PLD3, GRIN2B, CCN2, KIT, PON2, FGF10, ACTA2, ITM2A, ISL1, TGFB2, CRABP1, ERG, PTPRZ1, HECW2, RBP1, MDK, CFLAR, SMOC1, SHISAL2B, LPAR6, PDGFRA, LAMB1, GNPNAT1, EPSTI1, WWTR1, ETS1, RPS29, SOX4, LRRTM4, MEF2C, CHRD, AFP, NEFL, TAOK3, S100A10, ESM1, F2RL2, SMAD9, GPX1, SORBS2, UBE2T, ALDH3A2, NPPB, XRCC5, WDR93, RHOC, GNG11, BCAS3, CAV3, SOX11, RPL41, RPS7, RHOBTB3, RPS28, PTPN13, EMC10, ETNPPL, BCLAF1, SALL4, CEBPZ, TEK, WDR72, IGFBP3, MEIS1, HIBCH, NES, IRX3, TFPI, MAD2L1, MYL6, ANXA1, TPM2, MOBP, CCN1, MYOZ2, ANGPT2, HSPE1, RPL13A, MGST1, WNT5A, GLYATL2, THBD, PRSS23, MAGI1, FN1, CD9, DSCAM, RPS11, ZIC3, IGFBP5, TTN, FAM184A, NTS, FILIP1, CCNB1, RRM2, MIXL1, KRT19, PSMA3, KHDRBS1, EXPH5, TBXT, RB1, COL1A2, SNRPF, HPGD, JAM3, RPL3, MYLK, SOX7, SFRP2, ADAM12, NUAK1, ATF4, FLT1, SH3GLB1, CCND2, COL1A1, TNNT2, TECRL, KCNIP4, KRT18, H1-0, ARHGAP29, CBX3, SYPL1, SLC25A5, TCIM, EMCN, POU5F1, OTX2, NEXN, TRIM55, ZAP70, SFPQ, MEIS2, CDH2, EOMES, TNFRSF12A, LMOD1, GRID2, SERPINF2, USP44, TMEM88, PARP1, ROBO2, TMEM87A, PIP4K2A, SLC8A1, PCBD2, PROCR, HDGF, SAMD3, MYOM1, EPCAM, AHSG, TMEM185A, EMP2, CEP85L, CTSV, CGN, SLC7A11, TTC3, IFNGR1, MXI1, CALCRL, APLNR, PGRMC2, PRTG, ABCA1, RDX, IGFBP4, CDH5, CDH11, SERPINF1, PDLIM5, JADE1, CAST, CPD, PPIC, RGS4, RGS2, SNRPD1, RARRES2, RPL39, TNNI1, GPC4, ITGA8, RASGRP3, IER2, DLGAP5, MSH2, ENG, IFITM3, PCSK1, NRP2, MEF2A, CCNG1, NPPA, CCDC34, LDHB, CER1, MCC, ROR2, MASP1, VEZT, PHGDH, IGF2, VASH2, PTCH1, COLEC12, SLC39A8, SOX17, GNGT1, SLC38A2, B2M, RPL7A, TXNL4B, CBR1, SFRP1, JAK1, APOC3, ANXA2, CR1L, LAPTM4B, FZD4, RPL7, RPL11, ACTG1, KDR, TENM1, ELMO1, HLA-E, RACK1, SEMA3E, TPT1, LIX1, MYH6, SS18L2, IDH2, PDLIM1, DPPA4, ID2, CACNA2D3, MT-ATP8, ECSCR, JCAD, ZFP42, GRB14, PTTG1, NPC2, GNAS, RBFOX1, PSMA5, HAPLN1, SCG3, RPL34, RPS2, PLN, LGR4, LIMCH1, APELA, SOX2, STAT1, TBX3, SOST, GPC3, LDB3, SERPINE2, TMEM132B, PLVAP, MARCKS, STMN2, SCLT1, TTR, MYOCD, MYBPC3, TNC, HLA-A, CCDC80, DYNC1I1, TM4SF1, TIE1, COL15A1, MANEA, PPP1R12B, RPL36, RBM3, SRSF2, ALPK2, CADM1, CLU, TXN, ABRACL, FAM89A, TFPI2, L1TD1, FLI1, GREB1L, PSTPIP2, UTP23, FZD7
Column: DataSheet1.CSV--gene
Caption: Click here for additional data file

Genes (564): EFNA5, APOA2, SLC22A3, IGF2, SNTG2, OSTC, TRIM55, GLYATL2, ARHGAP6, LEFTY2, BCAS3, HSP90AA1, CAMK2D, NOP56, CDH5, PRKCH, MYOF, ESRRG, SRGAP1, GPC3, MACROH2A2, SYN3, ANXA3, ZAP70, HHEX, TAOK3, OXR1, TTR, TNNT2, APLP2, ADGRL3, ARHGAP29, XKR4, LGR5, SOX11, EPHA6, PEG10, CLSTN2, PSTPIP2, IDH1, EXOC6, EGFLAM, DDX21, CNTNAP2, RYR2, BMPER, SOX2, NUCLEOLIN, MSRB3, DMD, ELOB, WNT5A, ACTA1, NOP10, ITIH2, RBX1, PLCXD3, UNC45B, CEBPZ, MRC2, SSBP2, PEAK1, MAN1A1, CADM1, DBI, MGST1, RBM20, GATA4, INHBC, HS3ST1, COMMD6, DOCK4, SCMH1, PAN3, CACHD1, PDGFRA, PALB2, GNGT1, ROR2, SEMA6A, PRICKLE1, ATP5PD, NLGN4X, NID2, GRIA4, CFAP91, SAMD3, SERPINE2, NRCAM, TENM4, ARL6IP1, FN1, ADGRL4, PCNX2, PSMA4, LGR4, TXN, DYNC1I1, RDX, L1TD1, NRP1, PPP1R13B, RASGRP3, COLEC12, KIAA0825, DNMT3B, PDK1, IL6ST, HAS2, CCDC80, TNNI1, RPS14, PALLD, NDUFA12, CNIH4, ADAM12, MTHFD2, EXPH5, FHOD3, DAD1, CREB5, MYL7, KCNQ5, RPL5, KCNH7, JADE1, SERPINA1, PTCHD4, FAM184A, GRIN2B, DACH1, TENM1, PRSS23, CAP2, SLC25A5, FKBP3, F2R, PBX1, RASSF8, AHNAK, NEO1, GPC4, STAT1, SEMA3E, STEAP1B, IGFBP3, FRY, BCAT1, TNNC1, SNRPE, WWTR1, GSTO1, MAGI3, SFRP2, PDZRN3, LAPTM4B, FILIP1, RELN, LDB3, JAM3, ADAM28, SOX5, CCN1, HECW2, SAMD4A, GLB1L3, SHISAL2B, NEXN, CDH13, TCF4, F2RL2, DPPA4, CER1, ME2, RPL36AL, DLK1, TFPI, VASH2, GRB14, ETS1, ZNF846, TLN2, TBX20, CMYA5, FGD6, NT5C2, FERMT2, MRPS21, CDH6, ITGA10, COL1A2, STARD9, LAPTM4A, MEF2C, SFRP1, SPOCK3, ANKRD36, KIF1A, GPR173, AFF1, FLI1, TEK, JARID2, EML4, DYNLL1, DLL3, S100A10, HMCN1, KCNIP4, PLVAP, CADM2, PAK1, PROX1, CDH11, LZTS1, ANKRD1, COL2A1, FLT1, USP44, ACTN2, UQCR10, PPP1R12B, HSPA5, KCND2, PDLIM5, ITGA8, LHX1, ITGAV, GNG11, CGNL1, SRP14, PCED1B, LDB2, SON, PROCR, CERS6, EXT1, TBX3, NPY, MYOCD, CTNNB1, APELA, ADAMTS9, TTC29, TRPM3, UGP2, POMP, TMSB4X, TNIK, SORBS2, SYT1, CACNA2D3, CDCA7, STMN1, CTNNA3, KDR, TKT, ACSS3, PABIR3, LMOD1, DNAJC15, JAG1, MYL9, LIMCH1, APOE, SLC38A2, JCAD, ANXA2, SEM1, IGFBP5, MACROD2, ONECUT1, CR1L, GRID2, HSPE1, KHDRBS2, CENPE, CACNA1D, DYSF, EPSTI1, SERPINF2, TTC6, PLXNA2, BICC1, PIK3C2A, DOK6, CRABP2, ANK2, VEZT, PCDH19, ZNF124, PLCE1, MEIS1, AASS, PLXNA4, SSB, PECAM1, CSPP1, SCN7A, DNAJA1, NRG2, COL4A1, BMPR2, POLR3G, LDHB, KALRN, PTPN13, LAMB1, FGD4, GABRB3, PAICS, CTTN, ATP5PF, MYLK3, COL5A1, MYBPC3, CLU, MTSS1, DSCAM, KCTD2, SVIL, SULT1C4, OSBPL3, DCC, RPS19, UNC5D, LARP7, ERG, ZIC2, NCKAP5, HSPD1, UNC13C, FZD7, ARHGAP42, ANKRD26, LRRTM4, TECRL, COL25A1, CORO6, CFLAR, UTRN, GATA3, ZBTB20, MYO1D, PDE4D, IRX3, HSPA9, NEBL, EMC10, CBR1, KRT8, ANK3, PTPRB, MYL6, DGKI, GRIN2A, COL4A6, EMCN, EOMES, SORBS1, SEC62, GLUL, PSMB6, CTNND2, KLHL4, COX6C, TMEM135, ANXA4, SLIT2, VAV3, TTC3, UCHL1, ROBO2, LAMA1, APOA1, ZIC3, EPRS1, S100Z, COL3A1, MSH2, SLC8A1, RPL34, CPED1, CALM2, ENTREP1, CPEB4, C13orf42, MCM3, MCC, P3H2, MYL4, MYH7, TUBB2B, FAM13A, MT-CYB, NAP1L1, FMNL3, WSB1, PCDH11X, ADCY2, MPPED2, RAN, BNC2, PTPRM, RBM47, TMEM87A, NPPB, CDH2, NRG1, SLC4A4, PFDN4, MDK, COL13A1, MT-CO1, SCG3, DDX5, NDUFA13, KRT19, CDK14, IQGAP2, CALM1, QKI, DLGAP1, CTSV, RBFOX1, RALYL, TMEM132B, SLC20A1, SAT1, TGFB2, SERPINA5, PALM2AKAP2, DNAJC8, ALPK2, MEF2A, SYNE1, COL11A1, CRHBP, NRXN3, SHISA2, TFPI2, GREB1L, PRTG, WDR72, HSP90AB1, PLEKHG1, CCDC141, DENND5B, PARP1, MXI1, SERPINB9, FOXP1, COL6A1, HAPLN1, APLNR, MAGI1, ZNF883, RRBP1, PRDX3, AFP, CYP26A1, CDK17, CPNE4, ACTC1, SMAD6, PTPRZ1, NRP2, ARAP3, PKP2, ERBB4, FRMD4B, SGK1, AKR1D1, ABLIM1, COL19A1, H2AZ1, KIF26B, MEIS2, RIMS2, LRIG3, PBX3, IFNGR1, KIAA1217, GPC6, H3-3B, MKLN1, MYO18B, ELMO1, LRAT, SLC35F3, TPM1, EXOSC8, HSPB1, PCDH7, CGN, SLC2A3, PMAIP1, WDR93, ATXN1, COL4A5, TM4SF4, AMBP, VIM, HSPG2, ADAMTS6, NEDD4, MYH6, SKP1, SGIP1, TIE1, CACNA1C, FZD4, DLD, PTGR1, MYOM1, PIP4K2A, FYB2, CD34, DCLK1, RPS18, MYL3, CD9, ATP6V1G1, CRIPTO, UBE2C, MAML2, FBN2, EDN1, TTN, COL1A1, CADPS, ABCA1, HNRNPH1, GALNT17, COBLL1, CMTM8, CCKBR, PRKD1, FDFT1, IL1RAPL2, PSAT1, IFI16, MT-CO3, H4C3, LIFR, AFF3, EGFL7, FLRT3, NDUFB2, PREX2, SOST, CACNB2, HSBP1, DGKG, NCAM1, MECOM, NRG3, ZFPM2, LYPD6B, SMAD9, TERF1, CALD1, FLRT2, RUNX1T1
Column: DataSheet2.CSV--gene
Caption: Click here for additional data file

Paper: PMC10132733
